Paper: PMC6554726
Source: Rummagene, which extracts columns of genes from supplementary tables. Genes are given as human symbols even where the study used another organism, and not in the table's order.

Column: v1.xml-Table_1-Gene_Symbol
Genes (10): ADRA1D, C5AR2, EYA2, IGF2, KPNA7, PDE10A, PLPP4, SATB1, VSTM2L, WSCD1

Column: v1.xml-Table_2-Gene_Symbol
Genes (9): ELF3, FABP5, FOXN1, IFIT1, PDLIM4, PITX2, SPARC, UGT8, VANGL2
